Paper: PMC13586677
Source: Rummagene, which extracts columns of genes from supplementary tables. Genes are given as human symbols even where the study used another organism, and not in the table's order.

Column: v1.xml-Table_1-Antibody
Genes (5): CD80 CD163 CD33 MRC1 CD14
